Paper: PMC10787672
Gene lists read by software from the paper's tables and supplementary files (Rummagene). Names were converted to human gene symbols, whatever the organism studied; row order is not kept.

Column: 10620_2023_Article_8181.nxml-Table_1-Gene
Genes (30): ITGB1 ABCC10 EIF4E SRPX2 VRK1 MAGED1 YAP1 YBX1 SLC2A1 RAC1 ACTL6A LAMP2 GSTP1 RACK1 HOXB7 NGFR NSD2 ATP7A AKR1C2 MCL1 CMTM6 CHD1L FZD7 ZFX SOD2 SFN ITGA5 HMGN5 NFE2L2 UBQLN4
